Paper: PMC13579998
Source: Rummagene, which extracts columns of genes from supplementary tables. Genes are given as human symbols even where the study used another organism, and not in the table's order.

Column: v1.xml-Table_1-Exposure_ID; v1.xml-Table_1-Exposure; 10020_2026_1547_MOESM1_ESM.docx-0-Exposure; 10020_2026_1547_MOESM1_ESM.docx-1-Exposure; 10020_2026_1547_MOESM1_ESM.docx-2-Exposure; and 4 more
Genes (16): ATG12, ATP6V1C1, CDKN1A, SLC31A2, VAMP3, RAB3GAP1, YTHDC2, AP3B1, ITPR3, SERPINA1, AIM2, STAT5A, TMEM97, PKIB, HM13, RNF40

Column: 10020_2026_1547_MOESM2_ESM.xlsx-Supplementary_Table_5-Gene_1
Genes (15): RAB3GAP1, STAT5A, ITPR3, ATP6V1C1, SERPINA12, AP3B1, CDKN1A, PKIB, HM13, SLC31A2, VAMP3, ATG12, RNF40, YTHDC2, TMEM97

Column: 10020_2026_1547_MOESM2_ESM.xlsx-Supplementary_Table_6-exposure
Genes (6): STAT5A, HM13, ATP6V1C1, ATG12, AIM2, PKIB

Column: 10020_2026_1547_MOESM3_ESM.xlsx-AllGenes_Summary-Supplementary_Table_8_GWAS_Catalog_AllGenes_Summary
Genes (8): AIM2, HM13, ATP6V1C1, ATG12, RAB3GAP1, PKIB, STAT5A, ITPR3

Column: 10020_2026_1547_MOESM3_ESM.xlsx-AllGenes_Summary-Unnamed_1
Genes (12): HM13, CADM3, ATG12, ACKR1, STAT5A, HLA-C, CDO1, AIM2, ITPR3, RAB3GAP1, HMGA1, PKIB
